Source: Rummagene, which extracts columns of genes from supplementary tables. Genes are given as human symbols even where the study used another organism, and not in the table's order.

Genes (1888): A1BG, A2M, AAK1, AAMDC, AARS1, AARSD1, AASDHPPT, ABCA12, ABCB6, ABCC4, ABCE1, ABCF1, ABCG2, ABHD14B, ABLIM2, ABRA, ABRAXAS2, ACAP2, ACAT2, ACBD6, ACHE, ACIN1, ACLY, ACO1, ACOT7, ACP1, ACSL3, ACSL4, ACSL5, ACSL6, ACTA1, ACTBL2, ACTG1, ACTN1, ACTN4, ACTR10, ACTR1A, ACTR1B, ACTR2, ACTR3, ACY1, ADA, ADD1, ADD2, ADD3, ADH1B, ADH5, ADISSP, ADK, ADO, ADPRS, ADRM1, ADSL, AFM, AGFG1, AGL, AGO2, AGO3, AGT, AHCY, AHSA1, AHSG, AHSP, AIDA, AK1, AKAP19, AKAP7, AKR1A1, AKR1C1, AKR7A2, AKT1S1, ALAD, ALDH16A1, ALDH1A1, ALDH9A1, ALDOA, ALDOC, AMBP, AMDHD2, AMPD2, AMPD3, ANAPC4, ANK1, ANK3, ANKFY1, ANKRD13A, ANKRD28, ANKRD49, ANKRD54, ANP32A, ANP32B, ANXA1, ANXA11, ANXA5, ANXA6, ANXA7, AP1B1, AP1G1, AP1M1, AP2A1, AP2A2, AP2B1, AP2M1, AP2S1, AP3D1, AP3M1, AP3S1, AP4S1, APBB1IP, APCS, APEH, APIP, APOA1, APOA2, APOA4, APOB, APOBEC2, APOBEC3A, APOC1, APOC2, APOC3, APOC4, APOD, APOE, APOL1, APOL3, APRT, ARAF, ARCN1, ARF1, ARF4, ARF5, ARF6, ARFGAP1, ARFGAP3, ARFIP1, ARG1, ARHGAP1, ARHGAP17, ARHGAP18, ARHGDIA, ARHGDIB, ARHGEF7, ARIH1, ARIH2, ARL3, ARMC8, ARMCX3, ARPC1A, ARPC1B, ARPC2, ARPC4, ARPC5, ARPC5L, ARRB1, ARRB2, ART4, ASAP1, ASL, ASMTL, ASPSCR1, ATE1, ATG2A, ATG3, ATG4A, ATG4B, ATG7, ATIC, ATP2B1, ATP2B4, ATP5F1B, ATP6AP1, ATP6V1A, ATP6V1B2, ATP6V1C1, ATP6V1D, ATP6V1E1, ATP6V1F, ATP6V1G1, ATP6V1H, ATP7A, ATRIP, ATXN3, AVEN, AZU1, BABAM1, BABAM2, BAD, BAG1, BAG2, BAG5, BAG6, BANF1, BAZ1B, BCAM, BCAS3, BCCIP, BCL2L1, BECN1, BID, BIN2, BLMH, BLVRA, BLVRB, BMP2K, BOLA2, BPGM, BRAF, BRCC3, BRD10, BRK1, BROX, BSDC1, BSG, BTF3, BTF3L4, C11orf68, C1QA, C1QB, C1QC, C1R, C1S, C1orf198, C2, C2CD2L, C2CD5, C3, C4A, C4B, C4BPA, C4BPB, C5, C6, C7, C8A, C8B, C8G, C9, C9orf40, CA1, CA2, CA3, CA8, CAB39, CAD, CALCOCO1, CALM1, CALR, CAMK1, CAND1, CANX, CAP1, CAPN1, CAPN2, CAPN7, CAPNS1, CAPZA1, CAPZA2, CAPZB, CARD16, CARD8, CARHSP1, CARM1, CARS1, CASP14, CASP3, CASP6, CASP8, CAST, CAT, CAVIN2, CBR1, CBX3, CC2D1A, CC2D1B, CCDC117, CCDC124, CCDC187, CCDC43, CCDC6, CCDC9, CCN1, CCNDBP1, CCNY, CCS, CCT2, CCT3, CCT4, CCT5, CCT6A, CCT7, CCT8, CD2AP, CD47, CD55, CD58, CD59, CD5L, CD99, CDC16, CDC23, CDC34, CDC37, CDC42, CDK2, CDK6, CDKN1B, CDKN2C, CDKN2D, CDSN, CEP76, CERT1, CETN2, CFAP161, CFB, CFH, CFL1, CHAC2, CHERP, CHMP1B, CHMP2A, CHMP3, CHMP4A, CHMP4B, CHMP5, CHMP6, CHORDC1, CIAO1, CIAO2A, CIAPIN1, CIB1, CIRBP, CISD2, CKAP5, CLEC16A, CLIC1, CLIC2, CLIC4, CLINT1, CLIP1, CLNS1A, CLTA, CLTB, CLTC, CLU, CMBL, CMPK1, CMPK2, CNBP, CNDP2, CNOT12, CNOT3, CNP, CNPY2, CNRIP1, COASY, COL10A1, COMMD6, COMT, COPB2, COPS2, COPS3, COPS4, COPS5, COPS6, COPS7A, COPS7B, COPS8, COPZ1, CORO1A, CORO1B, CORO1C, CORO7, CP, CPN2, CPNE1, CPNE3, CPPED1, CR1, CRADD, CRBN, CRK, CRKL, CRLF3, CRPPA, CRYL1, CRYM, CRYZL1, CSE1L, CSNK1A1, CSNK1G1, CSNK2A1, CSNK2A2, CSNK2B, CSTB, CSTF2, CTBP1, CTH, CTIF, CTPS1, CTPS2, CTSE, CTTN, CUL1, CUL2, CUL3, CUL4A, CUL4B, CUL5, CUTA, CYB5A, CYB5R3, CYFIP1, CYRIB, CYTH1, CZIB, DAAM1, DARS1, DAZAP1, DBNL, DBR1, DCAF11, DCAF6, DCAF7, DCD, DCPH1, DCPS, DCTN1, DCTN2, DCTN3, DCTN4, DCTN5, DCTN6, DCTPP1, DCUN1D1, DCXR, DDB1, DDHD2, DDI2, DDT, DDX1, DDX17, DDX39B, DDX3Y, DENND1A, DENR, DERA, DFFA, DGKA, DHRS11, DHX15, DHX29, DHX9, DIAPH1, DIP2B, DIS3L2, DLG1, DMTN, DNAJA2, DNAJA4, DNAJB1, DNAJB2, DNAJB4, DNAJB6, DNAJC13, DNAJC17, DNAJC2, DNAJC6, DNAJC9, DNM1L, DNM2, DNPEP, DNPH1, DOHH, DPCD, DPH3, DPP3, DPP9, DPYSL2, DR1, DRG2, DSC2, DSP, DSTN, DTYMK, DYNC1I2, ECHDC1, ECM1, ECPAS, EDC4, EEA1, EEF1AKMT1, EEF1B2, EEF1D, EEF1G, EEF2, EEFSEC, EFHD1, EHBP1L1, EHD1, EHD3, EHD4, EIF1AX, EIF1AY, EIF2B1, EIF2B2, EIF2B3, EIF2B4, EIF2B5, EIF2D, EIF2S1, EIF2S2, EIF2S3, EIF3A, EIF3B, EIF3I, EIF3J, EIF3M, EIF4A1, EIF4A2, EIF4A3, EIF4B, EIF4E, EIF4G1, EIF5, EIF5A, EIF6, ELAVL1, ELOB, ELOC, EML2, ENDOD1, ENO1, ENO2, ENOPH1, ENOSF1, EPB41, EPB41L2, EPB42, EPHX1, EPM2A, EPN1, EPN2, EPRS1, EPS15, EPS15L1, ERBB2, ERBIN, ERI3, ERMAP, ERP29, ERP44, ESD, ESYT2, ETF1, EZR, F11, F2, F8A1, FADD, FAF1, FAH, FAM114A2, FAM131B, FAM91A1, FARSA, FARSB, FASN, FBXO22, FBXO4, FBXO7, FCHO2, FCN1, FCSK, FDPS, FEN1, FERMT3, FGA, FGB, FGG, FGGY, FH, FHIP2A, FHOD1, FIBP, FKBP1A, FKBP4, FKBP5, FKBPL, FLAD1, FLNA, FLOT1, FLOT2, FN1, FN3K, FN3KRP, FNBP1L, FNTA, FNTB, FRMD4A, FSAF1, FSCN1, FTH1, FTL, FTO, FUBP1, FUS, G3BP1, G3BP2, G6PD, GABARAPL2, GAK, GALE, GALK1, GALT, GANAB, GAPDH, GAPVD1, GART, GATD1, GBE1, GC, GCA, GCC2, GCFC2, GCLC, GCLM, GDA, GDE1, GDI1, GDI2, GEMIN5, GET3, GET4, GFUS, GGA1, GGA3, GGACT, GGCT, GID8, GINS2, GINS3, GINS4, GIPC2, GIT1, GLIPR2, GLMN, GLO1, GLOD4, GLRX, GLRX3, GLUL, GMDS, GMFB, GMFG, GMPPA, GMPPB, GMPR, GMPR2, GMPS, GNAS, GNB1, GNB2, GNG2, GNL1, GNPDA1, GNPDA2, GOLPH3, GORASP2, GOT1, GPCPD1, GPHN, GPI, GPS1, GPT, GPX1, GPX4, GRB2, GRHPR, GRK6, GSKIP, GSPT1, GSR, GSS, GSTM3, GSTO1, GSTP1, GTPBP1, GUK1, GUSB, GYG1, GYPC, GYS1, H1-0, H1-2, H2BC14, H2BC21, H4C1, HABP2, HACE1, HAGH, HARS1, HBB, HBD, HBG2, HBM, HBQ1, HBS1L, HBZ, HCLS1, HDAC2, HDAC6, HDDC2, HDDC3, HDGF, HDHD2, HEBP1, HEBP2, HECTD3, HEMGN, HGH1, HGS, HINT1, HK1, HM13, HMBS, HMGB3, HMGN5, HNRNPA1, HNRNPA1L2, HNRNPA2B1, HNRNPA3, HNRNPAB, HNRNPCL4, HNRNPD, HNRNPF, HNRNPH1, HNRNPH3, HNRNPK, HNRNPL, HNRNPM, HNRNPR, HP, HPCAL1, HPR, HPRT1, HPS5, HPX, HRAS, HRG, HS1BP3, HSD17B12, HSP90AA1, HSP90AB1, HSP90B1, HSPA14, HSPA1B, HSPA1L, HSPA2, HSPA4, HSPA4L, HSPA5, HSPA6, HSPA8, HSPB1, HSPBP1, HSPD1, HSPE1, HSPH1, HTATIP2, HTATSF1, HTT, HUWE1, HYPK, IAH1, ICAM4, IDE, IDH1, IFI35, IFIT5, IGBP1, IGFALS, IGLL5, IKBKG, IL18, ILF2, ILF3, IMPACT, INF2, ING5, INPP5B, INPP5D, IPO11, IPO13, IPO4, IPO5, IPO7, IPO9, IQGAP1, IQGAP2, IQSEC1, IRAK4, IREB2, IRF3, IRGQ, ISG15, ISG20, ISLR2, ISOC1, IST1, ISYNA1, ITIH1, ITIH2, ITIH3, ITIH4, ITPA, ITSN1, ITSN2, JMJD6, KARS1, KATNAL1, KATNAL2, KATNB1, KBTBD8, KCMF1, KCNAB2, KEL, KHSRP, KIAA0930, KIF13B, KIF5B, KLC1, KLC3, KLC4, KLHL18, KLKB1, KNG1, KPNA1, KPNA3, KPNA4, KPNA6, KPNB1, KPRP, KRAS, KRT1, KRT18, KRT6B, KYAT1, L3HYPDH, LACTB2, LAMP1, LAMTOR2, LAMTOR3, LANCL1, LANCL2, LANCL3, LAP3, LARP1, LASP1, LBP, LCMT1, LCP1, LDHA, LDHB, LGALS3, LGALS8, LGALS9, LIMS1, LIN7C, LMAN1, LMAN2, LMNA, LPA, LPIN2, LRG1, LRRC20, LRRC40, LRRC47, LRRC57, LRRFIP2, LRSAM1, LSM2, LSM4, LSM6, LSM8, LTA4H, LTF, LXN, LYPLA1, LYPLA2, LYZ, LZIC, LZTFL1, MAD1L1, MAEA, MAGOH, MAN2C1, MAP1S, MAP2K1, MAP2K2, MAP2K3, MAP2K4, MAP4K4, MAP4K5, MAPK1, MAPK1IP1L, MAPK7, MAPK9, MAPRE1, MARCKSL1, MARK2, MARK3, MASP1, MAT2A, MAT2B, MAVS, MBNL2, MCM10, MCTS1, MDC1, MDH1, MDH2, METAP2, METTL26, MIB1, MICAL3, MICALL2, MIEN1, MIF, MINDY3, MINK1, MINPP1, MKI67, MKRN1, MLST8, MMS19, MOB1A, MOB2, MOB4, MOCS3, MON1A, MPP1, MPP7, MPST, MRE11, MRI1, MSN, MSTO1, MTAP, MTHFD1, MTM1, MTMR1, MTMR12, MTMR2, MTOR, MTPN, MTURN, MVD, MVP, MYCBP, MYG1, MYH10, MYH14, MYH9, MYL12A, MYL4, MYL6, MYO18A, MYO1C, NAA10, NAA15, NAA16, NAA20, NAA25, NAA50, NACA, NADK2, NADSYN1, NAE1, NAGK, NAMPT, NANS, NAP1L1, NAP1L4, NAP1L5, NAPA, NAPB, NAPG, NAPRT, NARS1, NASP, NAXD, NAXE, NCAPD2, NCAPG, NCAPH, NCBP1, NCEH1, NCKAP1L, NCS1, NDE1, NECAP1, NECAP2, NECTIN1, NEDD4, NEDD4L, NEDD8, NEK9, NENF, NF2, NFIA, NFKB1, NFX1, NGLY1, NHERF1, NHLRC2, NIBAN2, NIF3L1, NIN, NISCH, NIT1, NME1, NME2, NME7, NMI, NMNAT3, NMT1, NOAZFP, NONO, NPEPL1, NPEPPS, NPL, NPLOC4, NPRL2, NQO2, NRAS, NRBF2, NRBP1, NRDC, NSF, NSFL1C, NT5C2, NT5C3A, NUBP1, NUBP2, NUCB1, NUCB2, NUCKS1, NUDC, NUDCD1, NUDCD2, NUDCD3, NUDT12, NUDT16, NUDT4, NUDT5, NUMA1, NUP155, NUP214, NUP43, NUP50, NUP62, NUP93, NUTF2, OARD1, OAT, OGFR, OGT, OLA1, OPTN, OSBP, OSBP2, OSBPL11, OSBPL1A, OSBPL9, OSTF1, OTUB1, OTUD6B, OTULIN, OXSR1, P4HB, PA2G4, PAAF1, PABIR1, PABIR2, PABPC1, PABPC4, PACS1, PACSIN2, PAFAH1B1, PAFAH1B2, PAFAH1B3, PAGE2, PAICS, PAIP1, PAK1, PAK2, PANK2, PARG, PARK7, PARP10, PARS2, PAXX, PBK, PCBD1, PCBD2, PCBP1, PCBP2, PCBP3, PCMT1, PCNA, PCNP, PCTP, PCYOX1, PCYT2, PDAP1, PDCD10, PDCD5, PDCD6, PDCD6IP, PDCL3, PDE12, PDIA3, PDIA4, PDIA6, PDLIM1, PDXK, PDXP, PEBP1, PEF1, PEPD, PEX6, PF4, PF4V1, PFAS, PFDN1, PFDN2, PFDN4, PFDN5, PFDN6, PFKL, PFKM, PFKP, PFN1, PGAM1, PGD, PGGT1B, PGK1, PGLS, PGM1, PGM2, PGM2L1, PGP, PGRMC2, PHACTR4, PHAX, PHB1, PHGDH, PHKA2, PHKB, PHPT1, PHYKPL, PICALM, PIEZO1, PIK3AP1, PIK3C3, PIK3CB, PIK3R1, PIK3R4, PIN4, PIP, PIP4K2A, PIP4K2B, PIP4K2C, PIP5K1A, PIP5K1C, PITHD1, PITPNA, PITPNB, PKLR, PKM, PKN1, PLA2G4A, PLAA, PLAAT2, PLCB3, PLCG1, PLCG2, PLEKHF1, PLEKHF2, PLG, PLIN3, PLPBP, PLS1, PLTP, PML, PMM2, PNP, PNPO, PON1, PPA1, PPAT, PPCDC, PPCS, PPEF1, PPIA, PPIB, PPIE, PPIL4, PPIP5K2, PPM1A, PPM1B, PPM1F, PPME1, PPP1CA, PPP1CB, PPP1R11, PPP1R21, PPP1R7, PPP2CA, PPP2CB, PPP2R1A, PPP2R1B, PPP2R2A, PPP2R5B, PPP2R5D, PPP3CA, PPP3R1, PPP4C, PPP5C, PPP6C, PPP6R1, PPP6R2, PPP6R3, PRDX1, PRDX2, PRDX4, PRDX5, PRDX6, PREP, PRKAA1, PRKACA, PRKACB, PRKAG1, PRKAR1A, PRKAR1B, PRKAR2A, PRKAR2B, PRKCA, PRKCI, PRKCSH, PRKDC, PRKG1, PRMT1, PRMT5, PROS1, PRPS1, PRPS2, PRPSAP1, PRPSAP2, PRRC1, PRUNE1, PRXL2B, PSAP, PSMA1, PSMA2, PSMA3, PSMA4, PSMA5, PSMA6, PSMA7, PSMB1, PSMB10, PSMB2, PSMB3, PSMB4, PSMB5, PSMB6, PSMB7, PSMB8, PSMC1, PSMC2, PSMC3, PSMC4, PSMC5, PSMC6, PSMD1, PSMD10, PSMD11, PSMD12, PSMD13, PSMD14, PSMD2, PSMD3, PSMD4, PSMD5, PSMD6, PSMD7, PSMD8, PSMD9, PSME1, PSME2, PSME4, PSMF1, PSMG1, PSMG2, PSMG4, PSPH, PTBP1, PTER, PTGES3, PTPA, PTPN11, PTPN23, PTPN7, PTRH2, PTRHD1, PTS, PURA, PURB, PWP1, PYCR3, PYGB, PYGL, PYM1, QNG1, RAB11A, RAB14, RAB18, RAB1A, RAB1B, RAB21, RAB23, RAB2A, RAB2B, RAB35, RAB3GAP1, RAB3GAP2, RAB3IL1, RAB4B, RAB5A, RAB5B, RAB5C, RAB6A, RAB6B, RAB7A, RAB8A, RAB8B, RABEP1, RABEP2, RABGAP1L, RABGEF1, RABGGTA, RABGGTB, RABL6, RAC1, RACK1, RAD23A, RAD23B, RAD50, RALA, RALBP1, RAN, RANBP1, RANBP10, RANBP3, RANGAP1, RANGRF, RAP1A, RAP1B, RAP1GDS1, RAP2A, RAP2B, RAP2C, RAPGEF2, RARS1, RBBP7, RBKS, RBM22, RBM3, RBM8A, RBMX, RBSN, RDX, REEP5, REL, RELA, REPS1, REXO2, RFESD, RGS10, RHAG, RHCE, RHOA, RIC8A, RIDA, RIGI, RILP, RIMOC1, RMC1, RMDN3, RMND5A, RNF114, RNF123, RNF14, RNF7, RNH1, RNPEP, RO60, ROCK1, ROCK2, RP2, RPE, RPIA, RPL10A, RPL12, RPL13, RPL14, RPL17, RPL18, RPL19, RPL21, RPL22, RPL23A, RPL24, RPL26, RPL27A, RPL28, RPL29, RPL3, RPL30, RPL31, RPL32, RPL34, RPL35, RPL35A, RPL36, RPL36A, RPL37A, RPL4, RPL5, RPL6, RPL7, RPL7A, RPL8, RPLP0, RPLP1, RPLP2, RPRD1B, RPS10, RPS11, RPS12, RPS13, RPS14, RPS15A, RPS16, RPS17, RPS18, RPS19, RPS2, RPS20, RPS21, RPS23, RPS24, RPS25, RPS27A, RPS3, RPS3A, RPS4X, RPS6, RPS6KA1, RPS6KA3, RPS6KB1, RPS6KB2, RPS7, RPS8, RPS9, RPSA, RPTOR, RRAGA, RRAGC, RRM1, RSU1, RTCA, RTN1, RTN3, RUFY1, RUVBL1, RUVBL2, RWDD1, RWDD4, S100A4, S100A6, S100A9, SAA4, SAFB, SAR1B, SBDS, SBSN, SCAMP4, SCFD1, SCFD2, SCIN, SCN4B, SCRN1, SCRN2, SCRN3, SCYL1, SCYL2, SEC13, SEC14L2, SEC14L4, SEC22B, SEC23B, SEC31A, SELENBP1, SELENOO, SEMA7A, SEPSECS, SEPTIN11, SEPTIN6, SEPTIN7, SEPTIN8, SERBP1, SERPINA1, SERPINA3, SERPINA4, SERPINB1, SERPINB9, SERPINC1, SERPIND1, SERPINF1, SERPINF2, SERPING1, SERPINH1, SESN1, SF3B4, SFN, SGPL1, SGTA, SH3BGRL, SH3BGRL2, SH3BGRL3, SH3GL1, SH3GLB1, SH3GLB2, SH3KBP1, SHC1, SHMT1, SHPK, SIGLECL1, SIRT2, SKIC2, SKIC3, SKIC8, SKP1, SLC12A7, SLC14A1, SLC25A5, SLC29A1, SLC2A1, SLC35F2, SLC40A1, SLC43A3, SLC4A1, SLC7A6OS, SLFN14, SLK, SLTM, SMAD2, SMAD4, SMC2, SMC4, SMIM1, SMS, SMYD5, SNAP23, SNAP29, SNCA, SND1, SNF8, SNX12, SNX15, SNX2, SNX22, SNX3, SNX5, SNX6, SNX9, SOD1, SORD, SOX6, SPAG9, SPART, SPTA1, SPTB, SRCAP, SRGAP2, SRI, SRM, SRP19, SRP54, SRP68, SRP72, SRP9, SRRT, SRXN1, SSB, SSH3, SSNA1, ST13, STAM, STAM2, STAMBP, STAT1, STAT5A, STAT5B, STAT6, STIP1, STK10, STK11, STK24, STK26, STK38, STK38L, STMN1, STMN2, STOM, STRAP, STUB1, STX10, STX12, STX4, STX5, STX7, STXBP2, STXBP3, SUCLG2, SUGT1, SUMO4, SUPT5H, SVIP, SWAP70, SYAP1, SYK, SYNCRIP, SYNGR2, SYNJ1, TAB1, TAB3, TAGLN2, TALDO1, TANGO2, TAOK3, TARDBP, TARS1, TBC1D13, TBC1D15, TBC1D17, TBC1D24, TBC1D5, TBCA, TBCB, TBCD, TBCEL, TCEA1, TCP1, TES, TESC, TF, TFG, TGM2, THG1L, THOP1, THTPA, TIA1, TIPRL, TKFC, TKT, TLN1, TLN2, TMBIM1, TMCC2, TMED10, TMED2, TMED4, TMED8, TMED9, TMOD1, TMT1A, TMX4, TNPO1, TNPO2, TNPO3, TNS1, TOLLIP, TOM1, TOM1L2, TP53I3, TP53RK, TPD52, TPD52L2, TPI1, TPK1, TPM1, TPM3, TPMT, TPP2, TPRG1L, TPT1, TRADD, TRAF2, TRAPPC2B, TRAPPC3, TRIM21, TRIM23, TRIM25, TRIM28, TRIM58, TRIM65, TRIP10, TRIP4, TRIR, TSC22D1, TSC22D2, TSC22D4, TSG101, TSLIG1, TSN, TSNAX, TTC1, TTC38, TTC39C, TTLL12, TTN, TTPAL, TTR, TUBA1C, TUBB4B, TUBG2, TUFM, TWF2, TXN, TXNDC17, TXNDC5, TXNL1, TXNRD1, UBA1, UBA3, UBA5, UBA6, UBA7, UBAC1, UBAP2L, UBE2A, UBE2B, UBE2D2, UBE2F, UBE2K, UBE2L3, UBE2M, UBE2N, UBE2O, UBE2R2, UBE2V1, UBE2Z, UBE3A, UBE3C, UBE4A, UBE4B, UBFD1, UBL4A, UBL7, UBQLN1, UBQLN2, UBQLN4, UBR1, UBR2, UBR3, UBR4, UBR7, UBXN1, UBXN6, UBXN7, UCHL3, UCHL5, UFC1, UFD1, UFM1, UGGT1, UGP2, ULK3, UMAD1, UMPS, UPF3B, URM1, UROD, UROS, USO1, USP11, USP12, USP14, USP15, USP19, USP24, USP25, USP4, USP47, USP5, USP7, USP9X, USP9Y, VAC14, VAPA, VASP, VAT1, VAV2, VBP1, VCL, VCP, VCPIP1, VIM, VPS13A, VPS13C, VPS25, VPS26B, VPS28, VPS29, VPS33B, VPS35, VPS36, VPS37A, VPS37B, VPS37C, VPS45, VPS4A, VTA1, VTI1A, VTN, VWF, WARS1, WBP2, WBP4, WDFY1, WDR1, WDR11, WDR20, WDR26, WDR37, WDR44, WDR45, WDR48, WDR55, WDR77, WDR81, WDR91, WDSUB1, WIPI1, WIPI2, WNK1, XK, XPNPEP1, XPO1, XPO4, XPO7, XPOT, XRN1, XYLB, YARS1, YBX1, YBX3, YIPF6, YKT6, YOD1, YWHAB, YWHAE, YWHAG, YWHAH, YWHAQ, YWHAZ, ZC3HAV1, ZC3HAV1L, ZFYVE19, ZNF428, ZNF593, ZPR1, ZWILCH, ZZEF1
Column: mmc3.xlsx-Protein_quant-Gene_name
Caption: Supplemental Dataset 3

Genes (169): A1BG, ABCA7, ACHE, ADAM9, AFM, AGT, AHSG, ANGPTL6, ANTXR1, APMAP, APOB, APOC4, APOD, APOF, APOH, APOM, AQP1, ART4, ASAH1, ATP1B2, ATP6AP1, ATP6V0E1, ATRN, BCAM, BCHE, BLVRB, BPIFB1, BSG, BTD, C1QA, C1R, C1RL, C2, C3, C4B, C4BPB, C8A, C9, CA1, CA2, CACNA2D1, CAT, CD109, CD14, CD276, CD38, CD44, CD47, CD55, CD58, CD59, CETP, CFH, CFI, CLU, CNDP1, CP, CPB2, CPN2, CR1, CREG1, CTSD, CXADR, DSG1, ERLIN2, ERMAP, F10, F11, F12, F13B, F2, FAM234A, FAS, FBLN1, FCN3, FETUB, FGA, FGB, FN1, GP5, GPLD1, GYPA, HBA1, HBB, HBD, HBG1, HLA-A, HLA-B, HLA-C, HLA-DPB1, HP, HPX, HRG, HSP90B1, HSPA6, HYOU1, ICAM4, INSR, ITIH1, ITIH2, ITIH3, ITIH4, JCHAIN, KEL, KLKB1, KNG1, LAMP1, LAMP2, LCAT, LGALS3BP, LRG1, LRP1, LUM, MAN1A1, MASP1, MET, MINPP1, MMRN1, MPO, MST1, NAGLU, NCSTN, NECTIN1, NPTN, OGN, ORM2, PCYOX1, PGK1, PIEZO1, PLTP, PLXNA1, PON1, PON3, PRDX2, PRNP, PTK7, PTMA, QSOX1, SELENOP, SEMA7A, SERPINA1, SERPINA10, SERPINA3, SERPINA4, SERPINA6, SERPINA7, SERPIND1, SERPING1, SHBG, SLC29A1, SLC2A1, SLC43A3, SLC44A2, SLC4A1, SPTA1, STOM, STT3B, SUMF1, SYPL1, TF, TFPI, TM2D1, TMED4, TMED9, TMEM273, TOR1AIP1, VASN, VTN, VWF
Column: mmc21.xlsx-Site_quant-Gene_name
Caption: Supplemental Dataset 21

Genes (341): ABCE1, ABRA, ACLY, ACP1, ACTG1, ACTR1A, ACYP1, ADD1, ADD2, ADH5, ADK, ADSL, AGO2, AHCY, AHSP, AK1, AKR1A1, AKR7A2, ALAD, ALDH1A1, ALDOA, ANK1, ANK3, ANXA7, AP1B1, AP2A1, AP2S1, APEH, AQP3, ARF1, ARHGDIA, ASL, ATIC, ATP2B3, ATP6V1A, ATP6V1E1, ATP8B4, BLMH, BLVRA, BLVRB, BOLA2, BPGM, BROX, C18orf54, CA1, CA2, CA3, CALM1, CALR, CAND1, CAP1, CAPN1, CAPNS1, CAPZA1, CAPZB, CAST, CAT, CBR1, CCS, CCT2, CCT3, CCT4, CCT5, CCT6A, CCT7, CCT8, CD44, CD47, CDC42, CFAP91, CFL1, CLIC1, CLTC, CMBL, CMPK1, CNP, CNRIP1, COPS2, COPS4, COPS7B, CRLF3, CSE1L, CSNK2A1, CUL2, CYB5R3, DBNL, DCTN1, DCTN2, DCUN1D1, DDI2, DDT, DHRS11, DIAPH1, DMTN, DNAJA4, DNAJB1, DNAJB2, DNPEP, DPP3, DYNLL2, EIF3J, EIF4E, EIF5A, ENO1, EPB41, EPB42, ESD, F5, FAM114A2, FASN, FBXO7, FH, FLOT1, FLOT2, FN3K, FN3KRP, G6PD, GAPDH, GCLC, GCLM, GDI2, GFUS, GGCT, GLO1, GLOD4, GLRX, GLRX3, GMPR, GMPR2, GPI, GPS1, GSR, GSS, GSTO1, HAGH, HBA1, HBB, HBD, HBG2, HBQ1, HBZ, HEBP1, HINT1, HM13, HMBS, HNRNPA1L2, HNRNPAB, HNRNPH3, HNRNPK, HOXA4, HPRT1, HSP90AA1, HSP90AB1, HSPA1B, HSPA4, HSPA5, HSPA8, IDH1, IPO5, IPO7, IST1, ITPA, KDM4A, KPNB1, LANCL2, LASP1, LCP1, LDHA, LDHB, LTA4H, LXN, MAGOH, MAP9, MDH1, MLLT10, MPP1, MPST, MSN, MTAP, MTPN, MYH9, MYO10, NANS, NAP1L1, NAP1L4, NAPA, NAPRT, NEDD8, NIF3L1, NME1, NME2, NPEPPS, NSF, NSFL1C, NUDT5, OAT, OCEL1, OLA1, OSBP2, OTUB1, OXSR1, PA2G4, PAICS, PARK7, PCMT1, PDCD6IP, PEBP1, PEPD, PFKL, PGAM1, PGD, PGK1, PGM2, PGP, PHGDH, PHPT1, PIP4K2A, PITHD1, PITPNA, PITPNB, PKLR, PKNOX1, PLIN3, PNP, PPA1, PPIA, PPP2R5D, PRDX1, PRDX2, PRDX6, PRPS1, PSMA1, PSMA2, PSMA3, PSMA4, PSMA6, PSMA7, PSMB1, PSMB2, PSMB5, PSMB6, PSMB7, PSMC3, PSMC4, PSMC5, PSMC6, PSMD1, PSMD10, PSMD3, PSMD5, PSMD8, PSME1, PSME2, PSMF1, PSMG2, PTPA, RAB10, RAB1B, RAC1, RAD23A, RAD23B, RAN, RAP1A, RDX, RGS10, RNF123, RNH1, RNPEP, RPIA, RPS12, RSPH10B, S100A4, S100A6, SELENBP1, SH3BGRL, SH3BGRL3, SKP1, SLC14A1, SLC22A14, SLC29A1, SLC2A1, SLC4A1, SNCA, SNX7, SNX9, SOD1, SPTA1, SPTB, ST13, STIP1, STOM, SYNCRIP, TAGLN2, TALDO1, TANGO2, TBCA, TDRD15, TGM2, THOP1, TKFC, TKT, TMOD1, TOB1, TPI1, TPM3, TPP2, TPT1, TRIO, TRPM6, TSN, TTBK1, TTLL12, TXN, TXNL1, TXNRD1, UBA1, UBA52, UBAC1, UBE2K, UBE2L3, UBE2N, UBE2O, UBR4, UCHL3, UFSP1, UGP2, UROD, USP14, USP15, USP5, USP7, VCP, VPS4A, WDR1, YOD1, YWHAB, YWHAE, YWHAG, YWHAQ, YWHAZ, ZSWIM2
Column: mmc15.xlsx-Site_quant-Gene_name
Caption: Supplemental Dataset 15

Genes (234): ABRA, ACLY, ACP1, ACTG1, ACYP1, ADD1, ADNP, ADSL, AGO2, AHCY, AK1, AKR1C3, AKR7L, ALAD, ALDH16A1, ALDH1A1, ALDOA, ALDOC, AMPD3, ANK1, ANKFY1, ANKRD6, ANXA7, AP2S1, APOA1, APOA2, APOB, APOC1, APOC4, APOE, APOL1, ARHGDIA, ATIC, ATP6V1E2, BAG1, BLMH, BLVRA, BLVRB, BOLA2, BPGM, C3, CA1, CA2, CA3, CAND1, CANX, CAPN1, CARS1, CAT, CAVIN4, CBR1, CCT3, CCT5, CCT6A, CCT8, CENPE, CFB, CFL1, CLIC1, CUL3, CYB5R3, DBI, DCUN1D1, DDI1, DDT, DIAPH2, DNAJB1, DNAJB2, EIF5, ENO1, ENO3, EP400, EPB41, EPB42, ERI3, FASN, FKBP1A, FLOT1, GAPDH, GCLC, GCLM, GDI1, GDI2, GFUS, GIMAP6, GLUD2, GMPR, GOT1, GPS1, GPX1, GSTO1, H1-2, H2BC18, H2BC3, HAGH, HBA1, HBB, HBD, HBG1, HEBP1, HMBS, HNRNPA2B1, HPRT1, HSP90AA1, HSPA1B, HSPA8, HSPB1, HYPK, IFT81, ITIH1, ITIH2, KIF2B, KNG1, LANCL1, LDHA, LDHB, LRRC8D, LTA4H, LXN, MAGEB4, MAPDA, MAPRE1, MDH1, MPP1, MPST, MSN, MTPN, MTURN, MYH9, MYO1F, NAA35, NAA50, NANS, NAPA, NEDD8, NME2, OAT, OXSR1, PAK1, PARK7, PCMT1, PDCD6IP, PEBP1, PEPD, PFKL, PFKM, PGAM1, PGD, PGK1, PGM2, PGP, PIP4K2A, PITPNA, PKLR, PNPLA8, POC1B, PON1, PPIA, PPP2R1A, PRDX1, PRDX2, PRDX6, PRPS1, PRPSAP2, PSMA1, PSMA2, PSMA3, PSMA4, PSMA6, PSMB1, PSMB3, PSMB5, PSMD1, PSME1, PSME2, PSMF1, PTGES3, PTPA, PTPN11, PTPN14, RAB5B, RAB5C, RAD51AP2, RAN, RHOA, RTCA, S100A12, S100A4, S100A6, SAA4, SELENBP1, SERPINA1, SERPINB1, SGTA, SLC2A1, SLC4A1, SLIT2, SNCA, SOD1, SPTA1, SPTB, STAMBP, STIP1, TAGLN2, TALDO1, TATDN1, TBATA, TBCA, TCP1, TGM2, THG1L, TKT, TPI1, TPM1, TPM3, TPP2, TSNAX, TUSC2, TXN, UBA1, UBE2L3, UGP2, UHRF2, UROD, UROS, USP14, USP15, USP5, VAMP4, XPO1, XPO7, YWHAE, YWHAZ, YY1
Column: mmc8.xlsx-Site_quant-Gene_name
Caption: Supplemental Dataset 8

Genes (202): ACHE, ACLY, ACTG1, ADAM9, ADD2, AFM, AGFG1, AGT, AHSG, ALDOA, AMPD2, ANK1, ANKRD13A, APOA1, APOA2, APOB, APOC1, APOC4, APOE, APOH, APOL1, AQP1, ART4, ATG2A, ATP1B2, ATP6AP1, ATRN, BCAM, BCHE, BCLAF1, BLVRB, BSG, BTD, C2, C3, C4A, C4B, C4BPB, C8A, C9orf40, CA1, CA2, CA3, CARHSP1, CAT, CCS, CD14, CD276, CD38, CD44, CD47, CD55, CD58, CD59, CFB, CFH, CLU, COASY, CP, CR1, CREG1, CXADR, DBNL, DCAF11, DCUN1D1, DMTN, DTD1, EIF4B, EIF4G1, EIF5AL1, EPB41, EPS15L1, ERLIN2, F11, F11R, F2, FAM234A, FCN3, FETUB, FGB, FN1, GAPVD1, GCLC, GNL1, GP5, GPLD1, GYPA, H2BC13, H4C1, HBA1, HBB, HBD, HBG1, HEMGN, HLA-A, HLA-C, HP, HPX, HSP90AA1, HSPA8, HYOU1, ICAM4, IFT81, ITIH1, ITIH2, ITIH3, KEL, KIF5B, KLKB1, KNG1, KPNA4, LAMP1, LASP1, LRG1, MINPP1, NAGLU, NCSTN, NECTIN1, NEDD8, NPTN, NSFL1C, ORM2, OXSR1, PCSK9, PDAP1, PDCD6IP, PIEZO1, PLEKHF2, PLG, PLTP, PON1, PPP1R7, PRDX6, PRNP, PSMA1, PSMA3, PSMA4, PSMA5, PSMA6, PSMB1, PSMD11, PSMD2, PSME1, RAB1A, RAD23A, RAD23B, RAN, RAPGEF2, RILP, RNF123, RPLP1, S100A9, SAA4, SAAL1, SELENOP, SEMA7A, SERPINA1, SERPINA10, SERPINA3, SERPINA4, SERPINA7, SERPINC1, SERPIND1, SERPING1, SLC29A1, SLC2A1, SLC43A3, SLC44A2, SLC4A1, SMARCC2, SNCA, SPP2, SPTA1, SPTB, SRRM1, SSB, SSH3, STX4, SUMO4, SVIP, SYPL1, TAGLN2, TF, TGM2, TM2D1, TMX1, TNS1, TTBK1, TUBB4B, UBA52, UBE2L3, UBE2N, UBE2O, USP14, USP15, USP5, WDR4, WNK1, YWHAB, YWHAE, YY1, ZC3HAV1
Column: mmc27.xlsx-PTM_sites_of_proteins_in_RBCs-Gene_name
Caption: Supplemental Dataset 27

Paper: PMC7857547 (part 4 of 4)
